Gene lists read by software from the paper's tables and supplementary files (Rummagene). Names were converted to human gene symbols, whatever the organism studied; row order is not kept.

Genes (7): CCL3 IL15 CXCL9 CCL13 MMP12 CCL8 CXCL11
Column: v1.xml-Table_A2-Cytokine_Marker

Paper: PMC13513524
